Paper: PMC2881086
Gene lists read by software from the paper's tables and supplementary files (Rummagene). Names were converted to human gene symbols, whatever the organism studied; row order is not kept.

Column: 1471-2105-11-254.nxml--Ensembl_ID; 1471-2105-11-254.nxml--Gene
Caption: cytoplasmic RasGAP domain were enriched (p < 0.005) for polyploidy phenotypes (Figure 3A, Table **1**)  Normalized values of polyploidy RNAi phenotypes of plexins, from the primary cell cycle progression screenPLXNA1PLXNA2PLXNA3PLXNB1PLXNB2PLXND1PLXNC1
Genes (7): PLXNA3, PLXNA2, PLXNA1, PLXNB2, PLXNB1, PLXND1, PLXNC1
